Source: Rummagene, which extracts columns of genes from supplementary tables. Genes are given as human symbols even where the study used another organism, and not in the table's order.

Genes (6): GBE1 TREH FBXO3 ADH1A GAPDH HEXA
Column: Data_Sheet_1.PDF-2-Abbreviation

Genes (5): GFPT1 SOD1 GPI HEXA G6PD
Column: Data_Sheet_1.PDF-6-GS

Paper: PMC11152172
